Paper: PMC12139081
Source: Rummagene, which extracts columns of genes from supplementary tables. Genes are given as human symbols even where the study used another organism, and not in the table's order.

Column: 12860_2025_Article_544.nxml-Table_1-Gene_ID
Genes (9): ZMYM2 HIPK3 NDUFB3 CHID1 DOCK6 ARHGEF28 SPECC1L TOPORS PPFIA3

Column: 12860_2025_Article_544.nxml-Table_1-Protein_name
Genes (7): SPECC1L TOPORS HIPK3 ZMYM2 CHID1 NDUFB3 DOCK6

Column: 12860_2025_544_MOESM2_ESM.xlsx-Interactors_with_WT-SCHAD-Unnamed_1
Genes (91): MDH2 ETFB ECHS1 PAK4 APEX1 PPIB PHB1 DLD HSPA8 GLUL CBR1 DNAJA2 DUT PABPC1 CTSD GOT2 DEK ATP5PB LONP1 PTBP1 EDF1 HADHA RALA YWHAB AIFM1 SLC25A5 PSMB4 SNRPC FEN1 STIP1 KRT8 NDUFS3 HSP90AA1 ATP5F1B PRDX3 SLC25A6 C11orf98 CFL1 RPL9 HNRNPDL EIF3F HNRNPR EEF1B2 DLST EIF1B RPL4 DARS1 RPS17 SYNCRIP GSR HNRNPA2B1 TUBB SDHA PKM SNRPA CKB UBTF PDHB HMGB3 PSMB1 PDHA1 HPRT1 DHX15 TXNL1 KRT18 SLC25A4 U2AF2 HSPD1 RRM1 LRPPRC SDHB SUPT5H DLAT ACAT1 ATP5F1C AP3D1 VIM ATP5MG DDX5 OAT EIF1 BTF3 ATP5F1A ZNF207 SHMT2 GSTP1 ETFA HSPA9 CS NIPSNAP2 RPL12
